Paper: PMC11647272
Gene lists read by software from the paper's tables and supplementary files (Rummagene). Names were converted to human gene symbols, whatever the organism studied; row order is not kept.

Column: table_s1-4_bbae639.docx-6-hESC
Genes (53): BCOR, KDM4A, TAF7, BACH1, TFAP2A, PHF8, NIPBL, ZNF143, TCF12, USF2, EP300, PCGF1, RAD21, TEAD4, GABPA, SAP30, PDX1, RNF2, YY1, HDAC2, CHD1, POU5F1, REST, CHD2, RBBP5, KDM2B, EOMES, SP4, ATF2, E2F6, SRF, TAF1, SIN3A, TBP, CTCF, FOXP1, MXI1, MYC, SOX2, NANOG, OTX2, CEBPB, RYBP, NR2F1, EGR1, CTBP2, JUND, MAX, CREB1, TFAP2C, SP1, FOXA2, USF1

Column: table_s1-4_bbae639.docx-6-hHEP
Genes (51): HDAC2, USF2, ELF1, SMARCC1, SIN3A, CEBPB, RFX5, MAZ, MAFF, INO80, TEAD4, CREB1, SMC1A, BHLHE40, SP1, JUND, CHD2, SMARCA4, MAX, MED1, SMC3, TAF3, SMARCA2, RAD21, SATB1, FOXA1, NR2F2, CTCF, ATF3, MYBL2, SREBF1, SRF, USF1, RXRA, YY1, MXI1, HNF4A, FOXA2, ARID3A, HIF1A, REST, TBP, CEBPD, MBD4, EP300, NFIC, FOSL2, TCF12, MYC, GABPA, TAF1

Column: table_s5_bbae639.xlsx-Sheet1-Unnamed_6
Genes (21): TAF1, PHF8, CREB1, MAX, BCOR, RBBP5, NR2F1, REST, TFAP2A, JUND, SP1, FOXA2, TAF7, ZNF143, TF, E2F6, EP300, TBP, SIN3A, YY1, KDM2B

Column: table_s5_bbae639.xlsx-Sheet1-Unnamed_7
Genes (611): TBC1D22A, TEAD4, SEC13, INO80C, MLLT3, GLOD4, PIK3R3, PPIP5K2, TACO1, TMEM39A, SEC62, NSUN6, SPECC1, ZNF589, TP53, CHD9, NMNAT1, CTDP1, PICALM, JUND, CCNT1, DNAJC6, DCLRE1B, PHF8, CCDC107, DNMBP, PEX3, PLK3, HAND2, PSMD6, RGPD2, METTL1, ATG5, CALM1, ADNP, CTNNB1, SOCS4, CAPS2, IPO13, TAF2, CHD2, TMEM101, ANAPC13, EMG1, ZNF3, ATR, SRSF2, RYBP, TBL3, LEF1, UBTF, GABPA, ZNF165, KIF22, KDM5B, KDM3A, STRA6, STAT3, PSMA1, SMARCD2, DCP1A, JUN, ACCS, HSPD1, PRUNE2, TUT1, DDX59, PLEKHM3, CEP120, ALG3, EIF4E2, ANAPC2, OPA1, INTS12, GNAL, VPS33A, DARS2, MAPK1IP1L, RAB6A, PARP2, CDKL3, EIF3F, ACIN1, SIRT6, CALM2, PDE4D, IFRD2, NUF2, GTF2H3, PSMF1, GBA1, CAMLG, NECAP2, KBTBD6, CCDC92, CTCF, NOC3L, SECISBP2L, FAM133B, COMMD1, RPS29, FAF1, H4C11, B3GALNT2, EPC1, OBI1, SREK1, PCGF1, DNAJB12, GATA6, DSTYK, GPN3, MAFK, RAB37, UBB, SP2, ZNF331, MXI1, PGAP2, ZNF76, AHCYL1, KLF4, BMS1, TBPL1, EP300, RWDD1, FOXA2, KDM4A, FOSL1, CELSR3, HNRNPH3, MCEE, NCOA7, SNRPB2, SLC25A4, PRICKLE1, SLC4A2, COMMD6, SNAI2, TIGD1, FOXH1, CCDC150, CDC25C, EOMES, PGBD4, DPP9, DNAJB9, SOX17, FAM120B, SMG5, CNPY2, HPS5, RPL26, SAP30, PAX6, VEZT, LAMP1, BANP, RNF43, SF3A3, CGGBP1, HSPE1-MOB4, SLC36A1, NCBP2, SMAD2, PPIL4, EARS2, DMAP1, SNRPE, USP53, METAP1D, TNPO1, WRAP53, HNRNPH1, AP3S2, ETFDH, GOT2, TRIP4, BRD4, FOXJ3, IFT38, PTPN4, UBR4, E2F6, ERLIN2, WWOX, KAT7, DNMT3B, GTF2H1, FAM76A, UCHL1, FOXM1, NBPF1, GTF2H2C, MYC, NPAS4, EYA1, SF3B5, SIX5, CREB1, PSMD3, RPS6, STX18, YY1, AHCY, TIGD6, RBM39, BRIX1, THAP11, ADK, THAP5, KDM1A, ZNG1F, RAD1, TBL1X, CCNC, NME1, ZBTB40, TAL1, MDM2, SMAD4, S100A13, ZNF785, GEMIN7, NDUFS3, NOLC1, AHCYL2, PHB2, GFM2, CPPED1, CHD7, DNAJC25-GNG10, NFX1, GALK2, EIF2A, NUP98, RANBP2, USP15, WDFY2, CCNL1, ABCA3, NAA38, NMBR, AURKAIP1, SRF, EGR1, POLR3B, KBTBD4, SIN3A, SCML1, ZFP42, RANBP1, POLE3, CCDC77, TMEM41A, YAP1, RPS3A, HMGB1, STAT1, RPS13, MATR3, ZNF274, STX16, PCNA, CACYBP, NOL11, MTF2, WDPCP, DRG2, COPS4, RNF2, BCAR3, HMGXB3, MFSD8, CTBP2, HSF1, CDC123, HIGD2A, SMC3, SOD2, BOLA2B, OGDH, EHD3, NUP54, GRWD1, PDX1, FOXP1, MEST, ALG10B, NAT10, MRPL44, COPS2, DHRS13, EXD2, COMMD2, COX18, WWC2, RNF141, WDHD1, AMOTL2, CYRIB, PDE4DIP, REST, USPL1, LUC7L2, KLF5, SALL4, CDK5RAP1, GTF3C3, NR5A2, ACP2, EEF1A1, SOX9, MAN2C1, ZCCHC4, EIF2B1, HSPA9, COX16, PDRG1, VTA1, CAB39L, SP1, HAGH, FRA10AC1, SMAD1, DDX5, AQR, SLC25A26, TIMM22, DTWD1, TRAPPC3, H4C12, WRNIP1, HINT3, EZH2, MATCAP2, PPP1R12B, FEM1A, BACH1, POLR1F, PLS1, USP30, AMD1, CDC73, SERP1, AP2B1, SMARCA4, LIG4, MRPS17, EI24, CDK12, PAFAH2, HNRNPD, KIF15, CCNG2, SSBP1, TRIAP1, ADAT2, HPD, SESN1, SSNA1, HEY1, MRPS23, TEFM, G3BP1, BRD2, ZFP91, DCAF10, UCHL3, TMEM242, AP4B1, NRL, KDM5A, TACC2, PAAF1, NR2F2, NUDT15, SRP19, KRR1, SLC24A1, TRIM37, NRF1, JMJD1C, TRMT2A, FAHD1, GSN, DAB1, PALB2, SSBP2, PPIH, TSLIG3B, COPS7B, CCDC59, LRRC59, NFYC, POLDIP3, SECISBP2, NOTCH2, HDAC6, SLC3A2, POU5F1, SLC25A36, GTF2F1, DIAPH1, TBP, EIF2D, RPS19, ZMPSTE24, RABGAP1L, CCDC124, PAX7, BRD1, IFRD1, TRIM28, GATA2, PARK7, UBAP2, C6orf89, SCAF11, EIF2B4, RPL27, MIA3, IGHMBP2, YTHDF2, ZBTB45, LONP1, KIFC3, SEC31A, KAT5, UTP3, CCDC90B, MRPL39, WDR11, SLX1B, DENR, FBXO31, STOML2, ATF3, NDUFS7, RC3H2, H4C3, TAF1, ZNF143, METTL9, NUP153, MAST4, USF1, NDUFA6, WDR31, SLC39A3, UQCC6, DHX40, SH2B1, HEXIM2, FOXN3, EIF2B3, HSPH1, POR, HSPE1, GFM1, FASTKD5, UBE2B, BOLA2, MCOLN1, SLX1A, KDM2B, MTIF2, GFI1B, MIPEP, POLG, CUL4A, SLC35A3, AFF1, SMG7, ZER1, DDX20, CENPL, TUFM, HELQ, TIMM44, HDAC2, KLHL12, NOP14, MAX, WDR43, RPS7, GTF2H2, GATA4, ZNG1E, TRMT61B, MRPL21, FAM216A, BANF1, INTS5, NOL7, TET1, CCDC88A, RBPJ, NR1H3, ATF2, NANOG, DDX18, TCF12, SUGT1, TRDMT1, SEC14L1, PCBP2, HAND1, PRDM1, KCTD5, THAP2, TMEM9, SUZ12, H4C15, GTPBP10, DCAF11, STEAP2, AR, NR2F1, TFAP2A, EXD1, RXRA, ZNF207, GSTCD, SEC22C, AP3B1, SMC1A, CEBPB, ARL4A, MRPL24, WDR36, FGD6, RPL5, TET2, BFSP1, GNAI2, GATA3, POLR2J3, TATDN3, FOS, GSTA4, OTX2, ASXL1, DST, HEXB, CATSPERD, SPG11, PES1, PHTF2, EIF1AD, DNAJC11, WBP4, UBE2D3, MED23, BRD3, RAD21, H4C14, PARL, SAR1B, ATAD2, FOXA1, HNF4A, PBLD, BCOR, USF2, LRRC37A3, BCL11A, SOX2, UBOX5, MPHOSPH10, U2SURP, NSA2, TFAP2C, BNIP1, TBC1D19, C4orf46, EFCAB7, SNAPC5, PET117, RPL37, MNAT1, HMGB2, RRM1, CLTC, UBFD1, HNF1B, KPNB1, SLC33A1, CHD1, SP4, RANGAP1, RBBP5, MRPS31, BRCA1, TP63, HSP90AB1, RIF1, NUP107, SMAD3, RFX5, RUVBL1, NSL1, PCID2, TAF7, NIPBL, C1QTNF6, RBM28, MRPS15, MRPS18C, C10orf88, TCF4

Column: table_s5_bbae639.xlsx-Sheet1-Unnamed_9
Genes (21): TF, RUVBL2, JUND, BHLHE40, SP1, SMARCA2, MYBL2, MAX, EZH2, IRF3, TCF7L2, CEBPB, NIPBL, TEAD4, JUN, RXRA, TCF12, SMARCB1, FOXA1, NR2C2, GABPA

Column: table_s5_bbae639.xlsx-Sheet1-Unnamed_10
Genes (1527): AQR, GPCPD1, RBM12, KCTD18, DNTTIP1, ZNF274, MTF2, P4HB, H4C3, SLC3A2, HIRIP3, FITM2, WDR43, RCL1, ELOVL2, BDP1, PNISR, CHD9, DNAJB12, RAD21, SMG8, PSMC4, YAP1, ZNF460, MKKS, ZC3H6, SULT1A4, CENPQ, LZIC, COX18, PPP2R3C, KIF9, TSGA10, OXA1L, IGF2R, ILF3, PET117, HIRA, IFT172, AP4E1, NAT10, SRRT, YIPF3, EIF1, CCDC47, CDC14B, CTDSP1, MRPL16, UQCRC2, MRPL53, EEF1A1, TMEM170A, FRG1, GSPT1, SRRM1, RUSF1, RBM39, STAT3, SUPT7L, SNAP29, HDAC4, DYNC2I1, TBCCD1, IST1, LRRC59, BIRC6, ZSCAN25, B9D1, NR1H2, TTI1, ATG5, HBS1L, FANCD2, ZNF23, PINX1, TNRC6B, NXF1, EIF3D, MTCH1, MAD2L1BP, STX16, USO1, CALM1, FABP1, PPP1R11, FTO, CYP20A1, USP37, MNAT1, GTF2IRD2, FAM227B, MIPOL1, TPT1, GMPPA, NDUFAF1, MTIF2, CTNNBL1, TTC14, TRAPPC3, ACO2, C3orf38, H4C11, ALG1, MAFF, KLHL18, SEC14L1, PACSIN2, PABIR1, MTOR, TRPC4AP, GCLC, ZFP91, CCNC, PHF20, DDX1, SPRYD4, RAB37, DMAP1, C10orf88, ADPRS, POLR2J3, AKT1S1, PFDN4, TMED7, SLC35F5, ECD, SFR1, PIKFYVE, CDC5L, G6PC3, TNFRSF21, NFATC3, UBQLN1, WWOX, UBA52, DDX51, NFAT5, CREM, REV3L, DNAJC19, PES1, WRNIP1, TOMM20, ALKBH3, CUL4A, EIF2S1, GGCX, PPIH, CDC25C, NPLOC4, CYB5B, VPS37A, CSTF1, HAPSTR1, BCAS3, AKAP1, COASY, CBLL1, DDX18, BANP, ZNF3, DCAKD, PIGU, THOC5, MRPL55, LNPEP, STX4, SNRPC, DHX35, C2orf76, TMEM14B, IPO13, COQ6, NET1, ARHGEF12, VAMP5, DGUOK, SLX9, HSF1, AHCY, DDX20, GTPBP10, ASNSD1, PCIF1, FAM120B, SEC23A, SSBP1, RRP9, ANKRD40, AKTIP, POLR1C, ZSCAN9, GGH, BOD1L1, VARS2, MRPL40, MAP1LC3B, NCBP2, E2F6, UQCC6, DNAJB4, GRPEL1, STRADB, MAGOHB, SNX27, STAT1, AHCYL1, ZNG1E, TMEM230, ZSWIM7, TACO1, PPRC1, HIBCH, NUP42, KIF16B, IFT56, NUP35, NDUFC2, GPSM3, MED20, SESN1, MKRN2, MBD5, RBPJ, SLC30A6, MBIP, TVP23B, EIF1AD, MAF1, H2AC8, ITFG2, IMP3, MAP2K1, PRMT5, DHRS4L2, STAU1, CEP95, LSM5, CPNE1, ARFRP1, YY1, MYBL2, RBM42, SLC30A5, RAB1A, PRPF31, NDUFS3, RBKS, IARS1, MPHOSPH6, H4C15, QPRT, MYLIP, ARID2, INTS4, SH2B1, SUGCT, ZBTB33, SLC39A3, GABPA, UBE2D3, ZNF398, ZNG1B, RBM8A, ADI1, SRSF2, MOB4, KIAA1143, SNX5, POLE4, POLR2C, CCNT1, USPL1, MGME1, TRIM37, HOMEZ, ZNF554, ENTPD6, CITED2, NUS1, SACM1L, WDR36, NDUFB3, ZNF747, RAB2B, CA5A, POLR1B, DDX42, RSL1D1, FUCA2, PPP1CB, ATP7B, TTI2, MRPL39, SKIC2, TTLL4, NIP7, TDP2, PCM1, MRPS15, ZNF490, OPA1, CDK10, CYB5A, ABHD4, MRPL3, CHMP4B, BCL2L2, RAB7A, AFMID, BCAR3, CDK4, M6PR, UBE4A, MTG2, ZCCHC4, CAMK2D, RNF123, NFYC, EAPP, ACOX1, TOMM6, POLR1F, SEC22C, PSMB5, RNF149, POLI, NOP14, KNTC1, DTWD2, CDK5RAP3, LTV1, MXD1, ZKSCAN2, CCDC59, KRT8, DCLRE1B, VPS52, MAZ, CMTR2, DRAP1, CCAR2, PPME1, ATF7, FASTKD4, HNRNPF, RHBDD1, LOX, ANKEF1, OSGEP, BRD2, MCRS1, DNPEP, SEPTIN7, MRPL30, LSG1, TBC1D5, TIMM22, ZSCAN12, EIF2B4, ATP6V0D1, ABCF1, WDR11, TRIB3, THADA, VPS25, ZNF335, MRPL44, RMDN2, MRPL33, APOB, NOTCH2, WBP2, MIA3, CNOT1, CASP8, SCOC, APOA2, POLG, PLEKHJ1, CNPY3, EZH2, CEP350, SREBF2, CYB5D1, DYNC1I2, SLC25A19, COPS7B, TTC6, SEC62, HSP90AB1, SHARPIN, NIPBL, CDS2, PAICS, HSPH1, CEP120, PSME3, SCNM1, COG8, CCNG1, RRBP1, ELF1, BNIP1, C1D, U2SURP, SECISBP2L, PRORP, HDLBP, NOL7, BANF1, EEFSEC, CEBPZ, CCT4, PDE4DIP, DUSP11, PSMD3, AGT, FOSL2, EARS2, ARL4A, TEFM, PARK7, MRPL12, C6orf52, GDI2, LIN54, MATCAP2, VPS51, TBL1X, HMGXB3, EFCAB7, ENO1, NFIC, KIF22, USP30, POLDIP2, ATF2, UBR2, SAR1B, MDC1, IFT52, ARL6IP1, ZNF337, WDR75, POFUT3, CCDC107, PCID2, GALK2, ZNF184, ABCC6, SECISBP2, NUP54, JUN, EDEM2, CCT8, ANKRD36C, POLR2H, GTF3C3, AJUBA, IRF9, POLR3A, DHX16, POLDIP3, SNAPC5, NGDN, CNPPD1, ARNT, TBC1D19, ENOPH1, METTL2A, CHMP4A, CRBN, FOXJ3, PCNA, EIF5B, SNAP47, ERCC5, FAM177A1, DNAJC2, C6orf89, FAM217B, SLC20A2, NOC3L, MTG1, TPRKB, RRP1, FAHD2A, MIX23, DLC1, POLR3B, PEX13, ZNF461, SF3B6, H4C12, RNASEH1, TF, PLOD2, GOT2, MRPL24, VAC14, INO80, MRPL19, MRPL45, MTRF1L, HNRNPC, DET1, GSS, COMMD1, NOC4L, SMARCD2, H1-4, EGLN2, C4orf46, ZNF133, STXBP3, WDR89, ERLEC1, BAZ2A, SNRPB, HNF4A, ATF7IP2, ACY1, GLOD4, ARID1A, ILF2, ZSCAN30, DCP1A, MIPEP, TSFM, NOSIP, PDRG1, IFT70A, ZNF76, MFSD11, HPCAL1, ROMO1, ATL2, TPX2, REST, ANP32E, C17orf75, SPAG16, NDE1, GCC2, RBM28, MIMS1, CDIPT, IDH1, COPS2, DENR, ZNF44, CEP250, DARS1, TMEM192, EFTUD2, RGPD2, FAM53C, DTWD1, SLC25A26, NR1H3, AARS2, TRAPPC6B, ANKZF1, PARL, RAB11A, SUMF1, PCK1, NUDT15, SCAF8, NBEAL1, AGPAT1, ACP2, MRPL21, TOR1AIP1, SCAF11, FOXA1, HMGN4, SPNS1, H4C14, FZD5, SEC24A, SLC4A1AP, NDUFB6, CNPY2, AMD1, DNM2, ING3, TTC19, SIRT5, TGFBR2, AURKA, AIG1, ZGPAT, ING5, UBE2Q1, HECTD1, NANP, JMJD1C, PARP2, DDX5, ZSWIM1, CHCHD5, UQCRQ, MRPS23, SOD2, DNAJA3, GID8, COA4, PPT2, SRXN1, CGGBP1, ACBD4, KIFC1, TMBIM1, TATDN3, MRPL38, LAPTM4A, NRF1, CBFA2T2, CPPED1, PNN, ZNF638, SP1, GEMIN7, H4C5, COG3, ELP3, TFB1M, BZW1, LUC7L2, TBC1D17, POR, SDCBP2, TRIB1, NCOA7, FER, SUPT16H, CRNKL1, ETFA, MLLT10, PHF3, TOX4, SIN3A, ZNF451, TIMM44, MDH1, RETSAT, TM9SF1, NDUFA6, RNF7, SRSF3, DPP8, CENPU, ATP6V1D, FAABTP, TFG, TTC3, FASTKD1, GLO1, G2E3, AGFG2, BLOC1S5, SMARCB1, BOLA2B, CIAPIN1, MAX, PAFAH2, THUMPD3, JMJD6, PDE12, LATS2, PTRH2, NOL11, NBAS, VMA12, NAA38, BUD31, EEF1B2, HNMT, VRK2, TRMT61B, EDC4, ATG9A, AP5S1, MMAB, SLC11A2, ETFDH, WWP2, HYCC2, ACOT13, UBB, ZBTB20, THNSL1, IGHMBP2, PPP6R1, VTN, NSL1, EIF2D, LRP10, CASC3, TARS2, ZNF2, PC, RAD54L, PRMT1, KATNA1, PPM1H, HELQ, AHCYL2, NMT1, GATB, TMCO6, PLS1, GTF2H1, ZBTB37, INTS10, TMEM208, ABCB6, PIM1, FCHO2, AURKAIP1, DNMT3A, TRIP4, OSGEPL1, C1GALT1, SLC20A1, HDAC2, BMS1, TMC7, HSPE1, KRTCAP2, STOML2, PTEN, MRPL18, DCAF11, TP53, MMADHC, PKIG, ATG16L1, FAM156A, RAD54L2, MTFR2, LPXN, PPM1D, DUSP3, GEMIN2, NEURL2, USP39, H3-3B, GPN3, PRR3, CFAP20, DCTPP1, CLP1, GMCL1, TFRC, NUCLEOLIN, KBTBD4, PMS1, TTC31, RBBP4, FOXA2, JUND, DSTYK, EHBP1, HNRNPH3, SPTSSA, SF3B5, RBL1, SRSF4, DHX8, NUP214, GGA3, SNRPF, COPS8, HEATR5A, FAM117B, MAPRE2, POP7, MATR3, ASF1A, COIL, ADRM1, RNF146, ITGB1BP1, CDK5RAP1, ABLIM1, HNRNPH1, CCDC86, RANBP10, KATNB1, SRSF1, ZNF799, EXOC2, NUDCD3, AKAP8L, ALG10B, ORMDL1, WRAP53, ADAT2, KIFC3, NARF, TMEM9, DDX28, NGLY1, DDX41, RRAGA, TINF2, WTAP, RSRC2, ZC3H7A, SPIDR, IER2, SRCAP, KIF3B, XRCC5, DCAF10, FAM149B1, EIF4A3, EXD2, KPNA2, ZBTB4, HNRNPA3, ATG4B, RALGAPB, TAF1C, PDCL3, EIF2B3, MRPS31, SP2, PRPF6, ERCC6L2, SLC25A4, TXNDC9, ZNF391, TCP1, DZANK1, ZNF189, METTL3, GNAL, NDUFA10, GDF15, HERPUD1, ESCO1, ARL8B, TMEM242, CTCF, CEBPB, PSMA6, FBXO33, ZFPL1, S100PBP, SYS1, MRPS18C, GTF2H3, NUP107, CDKL3, RALGAPA2, TBX3, RXRA, MRPL1, SPOP, TANK, EMC9, MRPL50, SLX1B, ATXN2L, KDM3B, RMND1, ESF1, ATIC, FOXN3, HIF1A, FAM185A, TXNL1, PRKRA, CRADD, EIF3F, COX7A2L, ZNFX1, SSNA1, PHOSPHO2, MITD1, TMEM18, EIF4E2, SYNRG, SLC35A5, EEF2, SATB1, PRDX1, F7, STAM2, MAPK14, LYSMD1, SLC35B1, TMCO1, PDIA6, H1-2, CHD2, HUS1, MPLKIP, ABT1, RABGGTA, SRF, TRMT2A, MEA1, FAF1, ACOT8, TRAPPC12, AP1AR, NAGK, VPS4B, USP31, ASXL2, ATF4, LONP2, YWHAG, PDPR, HIGD2A, USF2, PWP1, RRP15, SCFD1, RUVBL1, STK40, USP40, NFE2L2, CCDC174, POLG2, RAPGEF6, PI4KA, MTCH2, SPAST, ZNF668, ANKRD36, SRSF7, NUP153, CUTA, SLC7A6, YARS1, CDC73, ARID1B, IDH3B, DHODH, DIAPH1, GNE, JMJD4, UQCC1, ALDOA, POLR1H, TM9SF4, MFSD8, BUB1B, ACIN1, TOB1, NSMCE2, MDM2, OGDH, SNRNP200, ATRN, TSLIG3B, ZNF646, AIMP2, MTMR4, ARSB, PANK1, PSMD6, TAF11, C14orf119, STK4, COX16, COX7A2, H4C8, TMEM106B, AP4B1, SEC23B, MRPL52, PSMB1, MTHFD1L, MEIS1, RANBP1, MANBAL, TBC1D22A, MST1, ARSK, ODC1, TBP, ISOC1, RAB30, TFPT, TTC32, UGP2, RBMS1, BOLA2, PHKG2, DNAJC27, SCAND1, TNFRSF10D, ACTR3, NEK2, KAT5, GCFC2, NDUFAF5, ATXN1L, BZW2, HMGCR, CEBPD, CFAP68, AGMAT, CHD8, BRMS1L, RCOR1, MOGAT3, KPNB1, ENC1, MRPL17, ATM, TCEA2, KLHL12, PRMT3, WDPCP, PREPL, VPS4A, PCYT2, TTC21B, STK25, NOMO2, REXO4, ZNF143, BYSL, SPATA2, PTPN4, NFIA, KLHDC3, ESRRA, GSTCD, OSER1, TERF2, ABHD12, COQ9, MAPKAPK5, GRK4, NSFL1C, CENPO, NDUFAB1, MIA2, TOB2, TRAK2, MTERF1, BHLHE40, KBTBD6, NCOA5, GTF2A1, SMC1A, AMZ2, HBP1, LRRC40, ARFGEF2, ZCCHC3, TMX4, TP53I3, NOLC1, PSMD14, TIMCC, CCDC90B, CXXC1, KIF15, FAM168B, VMP1, PPIL3, ZNF165, CTDP1, CRLS1, KAT7, DHRS1, KDM1A, STAG1, POLR2A, LARS1, SLC44A1, TRAPPC2L, UGGT1, EMC4, SULT1A3, MED1, POC1A, PPARGC1A, IFRD1, NAA50, SDR39U1, PANK2, KIF20B, IFRD2, BCLAF1, FOXN2, PMM2, ATG3, RFX5, NDC1, ARID3A, GTF2H2C, TTC4, BPTF, F2, TNFRSF19, KDM8, SLC24A1, PIP4K2B, PAK1IP1, KANSL1, STARD7, RMND5A, ZNG1A, SLC25A51, GPATCH3, MDP1, MBD4, AAMP, AP1G1, GOLT1A, ZKSCAN4, MYADM, ADAR, POLR2J, C12orf57, NCOA3, GMFB, SSR1, WHR1, RDH14, BBS1, TCTN3, USP42, NOP9, DUS2, TAF3, TEAD4, ANXA4, ACYP2, RCAN1, SPRY1, RTTN, SMC3, KCTD5, NINL, ETV4, EPC1, RBBP5, MAPK1IP1L, COPS4, CFB, SLC35A3, GAN, PLEKHM3, RBM15, RALGAPA1, NXT1, METAP1D, CCDC142, EIF2AK1, HPS5, ZNF286A, SMARCA2, MVK, STX18, CYB5R4, RLF, SARAF, NDUFS7, GHITM, PUS10, EP300, PSMF1, RBM45, DTD2, CCNT2, SRP54, RWDD1, COMMD2, TIGD1, TMEM41B, DRG2, TRMT6, CDK12, FAM216A, PCNP, CHD1L, NUF2, PALB2, RBM4B, TBL3, PLAGL2, NR2C1, DSP, RNMT, LYRM1, CLK1, PHF5A, CCNL1, TMEM39A, AP3S2, RSL24D1, C11orf68, GTF2IRD2B, AP3M2, TOMM22, ERI2, RC3H2, CFDP1, CHN2, EEF1E1, DUS1L, ARL5A, DTD1, RRN3, VTA1, FASTKD5, NOL9, XRN2, ZMPSTE24, SLC25A36, MRPL2, BTG1, RNF43, DIS3L2, SACK1D, HM13, TM2D3, COMMD9, CACYBP, DHRS4, FADS2, FRA10AC1, ZER1, EPAS1, PRKCSH, FAM107B, ZNF268, YTHDC1, ACVR1, EIF4A1, PPIL4, XYLB, NOP58, TMEM51, CCDC88A, NELFE, TEN1, KAT6A, IFT38, STK11IP, LAMTOR2, EEF2K, ATF3, CPSF3, PDS5A, LONP1, RFFL, GPT2, NOMO1, G3BP1, ADPGK, SF3A3, TMA16, PTPN1, AFF1, MCM8, PMS2, METTL9, DIDO1, SRSF11, NOP16, DNAAF10, UBE2B, LIMS1, NPM1, DPY19L4, HNRNPD, SORT1, PIGF, UBOX5, METTL5, TOMM40, TCF7L2, ZNF564, SREK1, DBI, TSSC4, C19orf53, PNKD, CEP57, CLTC, MRPS14, PHB2, PPIL1, ID1, UCHL5, NABP1, PPP1R15B, TMEM41A, PBLD, EIF3C, COBLL1, MRPS7, ZKSCAN8, KDM3A, GTF2H2, ORC4, FAM133B, MTMR9, COQ10B, PUM2, GBE1, WDR81, DNAJC9, ADISSP, PSMA1, DCTN1, GRN, SMIM12, WDFY1, NBR1, SEPTIN9, TSEN15, ALS2, FANCL, TMEM131, HNRNPUL1, CSE1L, SNRPB2, GALNS, SUGT1, EIF3CL, CCT7, HIBADH, NAA20, U2AF2, PCBP2, NR2C2, GZF1, GORASP2, CPSF1, INTS12, APEX1, BUD13, VPS9D1, PPIP5K2, ASGR1, SUPT3H, HSPD1, CYCS, EIF2AK3, VMA22, MED23, ASXL1, SBDS, ERMARD, SPG11, ALG10, KRR1, GOLGA1, FAM8A1, SMARCA4, ERLIN2, BRCA1, GSTA4, TIMM13, TUBGCP3, PPM1B, MYC, RPTOR, EIF2S2, CAMKMT, LUC7L3, CUTC, ACSL3, MXI1, RAD23A, CAMLG, PNO1, BOLA3, ZBTB40, SMG1, GANAB, DCAF17, POFUT1, COQ7, SURF6, ZC3H10, ASPH, CRK, ZNF343, RTN4, USP32, VKORC1, USF1, GNL1, PFKM, DAD1, H2AZ2, TK1, RNF19A, TMEM101, IRF2BPL, TDRD7, TASOR2, P4HA1, OXSR1, HEXIM2, AHI1, UTP3, DPH3, GALM, TNFAIP3, ISOC2, CNOT7, NR3C1, LAMP1, ZNF276, PABPN1, RANBP2, NDUFA11, C1QBP, UBFD1, METTL8, EMG1, USP36, FBXO31, UBR4, ZNF770, CALM2, DPP9, SLX4IP, SNRPE, TOP1, CCDC150, ANAPC5, VCP, EXD3, FBXO34, LRPPRC, ATR, CRIPT, ZNF219, INTS5, NAGPA, MAN2C1, NMNAT1, DTYMK, SMARCC1, RIF1, ZC3H15, NDUFV1, IMP4, INO80C, RTEL1, ADAM17, HPD, HMGB1, DXO, H2AC6, TCF12, PEX3, HAAO, IRF3, NRSN2, NR2F2, VPS72, DDX19B, NOL10, GFM1, SCAP, NIF3L1, ANKRD36B, SREBF1, PPIG, C2CD5, TAF1, THUMPD1, CCDC77, TRUB1, TMEM186, SCAMP3, LIPT1, NME1, OPA3, PTRHD1, CCDC138, TBC1D20, KLC4, MMAA, FAM161B, ZNF148, THAP4, GTF3C2, DST, YTHDF2, RBM17, AARS1, SLC33A1, TMEM14C, PCBP1, NPAT, MTR, GGA2, AAR2, MVD, PDAP1, CSDE1, ALG3, C18orf21, LRRC37A3, LAMTOR5, PCGF5, SRFBP1, DDIT4, VPS33A, E2F3, EIF2B1, DNAJC11, GOSR2, SMG5, MAT2A, RBBP6, CAND1, CCDC146
